Paper: PMC12505456
Source: Rummagene, which extracts columns of genes from supplementary tables. Genes are given as human symbols even where the study used another organism, and not in the table's order.

Column: FEBS-292-5086-s001.xlsx-quantification_def-Unnamed_1
Genes (2124): CALU, RPL11, SNU13, DNAJC3, MCM7, XPO1, RAB21, ATP2A2, ARHGDIA, COG1, PSMD14, GSTP1, RBM4, STX8, ANAPC1, SNRPB2, ALDH1L2, GTF2B, AIMP2, HSPA4, SLC16A1, CD99, LEMD2, DTD1, DIDO1, PSMB4, ACOT9, PRMT1, IMMT, RPSA, HMGCS1, ACADSB, HDGF, YES1, ALDH4A1, NRAS, SH3BGRL3, PLS3, LAP3, NCOA5, NUCB1, CDV3, ATP5F1B, DLG1, RBM26, METAP2, PPP1R7, RPL32, SAFB2, BAIAP2L1, TPM1, PPFIA1, ALDH9A1, CPD, L1CAM, TNPO1, EHBP1L1, UTP18, YWHAG, EPS15, H2BC21, TXNRD2, GATAD2B, CLIC4, PIGS, SARS2, PYGO2, LONP1, HAX1, CISD1, NDUFV2, NXF1, RING1, LEMD3, PSMA7, MACROH2A1, DPP3, DNAJC7, NDUFA8, RCN2, MATR3, ASAH1, DDX42, CYB5B, IPO5, CD59, LAMC2, PUS7, IGF2BP1, GOLGB1, UGGT1, ANXA5, NLRP2, NOC2L, ATXN2, SEC23A, CCDC12, CWC15, TIMCC, NHERF1, PLOD1, LRPPRC, TPT1, ATP6V1B2, EIF4A3, PSMB3, FIP1L1, SMARCB1, PSMD4, LMAN2, DDX17, CUX1, CETN2, RPL5, DEK, CCDC50, PCYOX1, NUP205, SYNCRIP, ACADM, AAAS, STOML2, SF1, SET, BIN1, UPK1B, RPL12, MRPL48, FYTTD1, PHB2, NOL6, LIMA1, BRD4, RPL22, HNRNPD, TACC1, ATP6V1C1, ALDH18A1, PSMA5, SYNE2, RPS19, OPA1, EXOSC10, AARS2, G3BP2, FAM114A1, DYNC1I2, LNPEP, FLNA, PSMC3, FKBP4, ATP6V1G1, MRPL40, ARPC5, TJP1, SNRPA1, KHSRP, ENPP1, SF3B6, ATP5PF, SRSF2, EEF1A1, KPNA4, NCOR2, SMS, TPD52L2, GOLGA4, ABHD11, CNDP2, CAVIN1, ELF1, SRP68, NOLC1, SEPTIN11, PSMB8, RPL30, ATP2C1, POLR2A, RBM4B, RPRD1B, NUP85, TMTC3, ATP5PO, ZC3H15, TXNDC5, FNDC3B, ZDHHC5, NUCLEOLIN, ERBIN, ITGB1, SMC1A, POLDIP3, CAPN2, ALDH3A2, GATC, LAMTOR1, RPS4X, CARS2, CTBP2, LYPD3, DYNC1LI1, RAB9A, PTRH2, IVL, NNT, TUBA1A, GNG10, KIRREL1, MARCKS, DNTTIP2, NUP35, CSRP1, TPBG, COPB2, DARS1, TAF15, SLTM, RBBP4, RRBP1, NECTIN2, PSMD5, SNRPN, MAD1L1, SERBP1, MYL6, HNRNPU, RPL18A, SKIC8, ACTG1, SPTLC1, ST14, HNRNPL, NONO, HNRNPK, ATP2B1, NAT14, IGF2BP3, THRAP3, RAP1A, CAAP1, RPS3, CGN, RPS27A, EPN2, RAB13, RAP1B, PBXIP1, KDM1A, EMD, LDHB, AIP, MIF, ATP1B3, GFM1, SNRPA, AK3, SRSF10, COG3, CCS, RIF1, NUP37, HSP90B1, CHMP4B, WRNIP1, U2AF2, S100A10, PPA1, CUTA, CSNK2A3, CIAO2B, EIF4E, TOMM70, BCAP31, THOC7, COX6C, NAGK, SDF2L1, ACTL6A, COX7A2, FHL2, PCDH1, GSR, UBA6, RFC3, PGRMC2, DPYSL2, PTTG1IP, ATP5PB, SCAMP1, ESYT1, UGDH, PRAF2, ECH1, EIF6, HLA-F, UHRF1, SAE1, ANO6, SUCLG2, SUPT5H, NKAP, P3H1, ACOT8, PRDX6, PSMA4, EIF3E, SEPTIN7, THUMPD1, SRSF11, PLEKHA5, MPHOSPH10, PDS5A, SSBP1, RAB32, PPP1R18, PGRMC1, HSPD1, BLVRB, CDA, ERP29, CALR, OCIAD2, ACIN1, CAP1, ACAA2, ATP6V0A1, ATP11A, DSG2, CDKN2A, PIN1, PGM1, PSMB1, HK1, RBM39, CNN3, SRRM1, BST2, PLGRKT, NCAPG, SDHA, VAMP7, RECQL, ATP5F1D, ANXA11, CNBP, UTP6, UBE2M, HDAC1, FLOT1, TPM2, ZYX, SMC3, SEC11A, EHD1, VPS26A, ENAH, NDUFS3, DSC2, CORO1B, CRAT, AFDN, ATP6V1A, PALS1, TMEM123, PRDX3, EIF2S3, L2HGDH, CANT1, PRPF8, NEU1, EIF3L, H1-5, PPM1G, SCARB2, SRP9, C9orf78, XRCC5, TXLNA, TRA2A, EXOC8, AFG3L2, PABPN1, LGALS1, RPL7A, PGD, GSTK1, HK2, UQCRC1, SFPQ, DIAPH1, CCT3, DECR1, FXR2, PALLD, TXNRD1, SPARC, CHTOP, ATP5PD, ERP44, CYRIB, LYZ, SLC20A2, COMT, MRPL2, TSFM, MCM4, SCCPDH, NUP210, NFS1, MTREX, CDK1, ACOX1, VAMP8, MAN2B1, COPG1, HEXA, ARHGDIB, OXCT1, MCCC2, PPP4R2, INF2, MRPL14, EGFR, CAPZB, ARFGEF2, CCT6A, APMAP, KRT18, MYL9, PSEN1, GRHL2, ALDOC, HIP1R, AHCYL1, NUP43, PLOD3, ANP32B, PAK2, PDIA4, ELOB, GLYR1, PACSIN3, RNPEP, TARDBP, LEO1, PREB, CXADR, SSR3, AKAP12, H4C1, RNMT, SRPRB, ZMPSTE24, FKBP2, GLG1, FKBP8, DDX3X, WBP11, ALDH1A3, TPP1, AKR1A1, ECPAS, RBM3, DNAJC10, MYOF, DSG3, ATL3, SVIL, ACADS, PAICS, ESF1, PTK7, EFTUD2, NUDT5, SUPT16H, MSLN, NUP98, SACK1B, NME3, RAB11FIP1, RPL13, PSMC2, ABCG2, YIPF6, H2AC6, ALG5, APOE, DDB1, TFAM, SLC25A22, DDX18, DTYMK, NVL, COG2, TMED2, RTRAF, SCAF11, RPL6, SLC44A2, PPL, G6PD, LIG1, SUMF2, MRPS30, GADD45GIP1, MPRIP, UGP2, PPP4C, GPC1, HIBADH, EEF2, TUBB4B, PYCR2, PPIF, TIMM44, APP, MCMBP, MCM2, CRK, RBM12, PEBP1, TMED4, RANBP3, BCL2L12, TAPBP, NUP155, HMGA1, TUBGCP3, FKBP9, HSPB1, CLINT1, DNAJC9, AP2M1, COXFA4L3, SLC2A3, ITGB4, ITPRID2, USP5, PWP2, PRSS8, SULT1A4, CDCP1, ACSL1, HNRNPDL, CAPZA2, RAB11FIP5, CYP1B1, FLOT2, DNAJC8, LUC7L2, PKP2, EVPL, HSDL2, AK2, ADAM9, PABPC1, UBR4, WDR12, BAG3, CCAR1, TPM3, TUBA4A, TFG, RPL13A, PTCD3, SF3A3, LRRC8A, DYNLL2, LARP4, DUT, ANPEP, TPP2, HNRNPA0, AHCY, H2AC14, PLRG1, SRRT, WFS1, EXOSC8, EIF3A, RPL27A, ELAVL1, SRSF6, PLOD2, SNX1, IDH3A, TOR1B, DHX15, GPRC5A, RPA1, ARL8B, ISYNA1, PRPF4, RBM15, CAPZA1, MYBBP1A, CD109, TCERG1, KHDRBS1, CYB5A, LGALS3BP, HSPA2, TRAP1, TRIOBP, ITGA2, IMPDH2, CAVIN3, GALNT7, AXL, RAB18, PC, MNAT1, SNRNP70, NUP54, MIA2, CDC5L, MMAB, TRIM28, ANXA1, SUCLG1, AGK, EIF1AX, TMEM165, PSMD11, TMX2, ADSS2, EXOSC5, PLXNB2, H6PD, CEP43, APRT, OCIAD1, ACBD3, RAN, MELTF, MAP7D1, SF3A2, IGF2R, NDUFS8, TECR, KTN1, QKI, PSMA1, EIF4B, EPB41L2, MDH1, ECHS1, DYSF, BCKDHB, UFL1, TMED7, THEM6, HPRT1, BOD1L1, MICALL1, NOP16, TXNDC17, LARS1, LSS, HARS1, PIH1D1, SLC25A6, CDC37, SF3B2, SERPINB5, ANKLE2, ANAPC7, GPATCH4, EPHA2, PRPS2, PACSIN2, PSPC1, HTRA2, BCAT1, PARK7, PIP, U2SURP, NEDD1, RPS3A, DDX39B, SNRPG, P4HA1, ZC3H11A, COPS7A, PDCD10, AP2B1, USP14, MCU, RAP2B, VPS25, NASP, PSPH, ABI1, NAPRT, ITGB6, CHCHD6, PSME3, EIF4H, POLB, PTGES2, PLIN3, STX5, CAPNS1, ACADVL, RPL10, MACROD1, LOXL2, MAP4, PSMB5, MRPL15, ERO1A, GORASP2, CSDE1, RAB2A, NUP107, IRF2BP2, SNRPE, GOLGA3, HSD17B10, USO1, RAVER1, BAIAP2, CORO1C, RPA3, MAPRE1, CAPRIN1, IDE, PRKAR2A, SPTBN2, SQOR, WDR5, SFSWAP, ECE1, GAPVD1, RCC1, PDCD6IP, CBX5, PPME1, PHB1, VASP, EIF2S2, SSR4, MYH10, VCL, DDX5, P3H2, SLC25A11, PPP1R10, MACF1, PAWR, PSMD3, GINS3, SHMT2, RPL15, RBMX, CEBPB, SLC39A14, GOLM1, PVR, ZRANB2, NUMB, LAD1, RPL23, JUND, CLIC1, CTSZ, CHCHD5, HP1BP3, COLGALT1, TOMM40, SAFB, TBL1XR1, DCTN2, ENO1, PDIA3, HNRNPF, CDH1, ZNF326, TAGLN2, POLDIP2, SAMM50, NQO1, AMOT, GOLGA2, NUCB2, COPS4, RNF20, ZFR, DDT, FSCN1, HFE, DDX1, SEC13, RPS17, MRPS28, RRAS, SND1, SNRPD2, PSME3IP1, GPT2, ATP1B1, DHRS1, TUFM, ECI1, FLNB, STMN1, TPI1, HDLBP, TCEA1, RRM2, GATAD2A, RUVBL1, CAV1, SARNP, EIF2S1, PRCC, CNPY3, CSTF1, STS, TOR1AIP2, TCP1, RAE1, RPS5, HDAC2, EIF4A1, ETFB, ADK, ATP6V1E1, PTGFRN, PALM2AKAP2, C12orf43, ZC3HAV1, SLC38A2, NIBAN2, ASNS, CYFIP1, PNKP, GCN1, ATP5MK, LRRC1, PA2G4, COL17A1, EFEMP1, ARPC5L, GOPC, MYO19, RRS1, GNS, ZC3H4, EIF2B3, SCFD1, SFN, HIP1, STIP1, CBX1, NUP50, EEF1D, GYS1, PYGL, MCM6, ICAM1, NPLOC4, FEN1, IVD, SLC25A5, DHCR7, RPLP0, ADPGK, RTCB, GNB1, PPP6R3, ISOC2, MRE11, PIGK, DDRGK1, RBMS2, DDX19A, PDLIM2, HAT1, LPCAT2, SLIRP, RPS7, DBNL, MME, DLST, NACA, ATP1A1, PUM1, ATP5F1A, ALDH6A1, FN1, AHNAK2, JUP, SERPINB6, XRCC6, CSTF3, ABCC1, SNX6, GALNT3, ERLIN1, ST13, SEC24C, NHLRC2, PPP2CA, BUD31, PPIA, DARS2, DDX23, FDFT1, TRA2B, ZC3H18, PDXK, PCK2, STK3, YAP1, PELP1, ITGA3, NANS, NDUFS2, CTNNA1, UQCRB, CNOT12, RPL36, YARS1, RAB1B, TM9SF4, SYNE3, YWHAB, UBA2, DSP, CASK, METAP1, PPP4R3A, UTRN, LMNA, ACTR2, SPCS2, RPL10A, FUCA1, DCTPP1, SNRNP200, SPC24, POGLUT3, RPL38, EIF3B, DHX9, NCKAP1, EMC1, FSTL1, HADHB, MDC1, PDCD5, CIT, POLD1, PCNP, PPIL1, GTF2F1, POR, AGFG1, COX6B1, RPS8, DDOST, SF3B4, MYO1C, NBN, CDC42, PLEC, NUCKS1, NCOR1, POF1B, BAG6, PPP2R1A, TMEM87A, LPP, USP7, ACTN1, CIRBP, TRAPPC3, DAP3, CCT5, HMOX2, TJP2, RUVBL2, SQSTM1, CUL4B, TWSG1, C3, CRYZ, PRPF6, FARSB, COQ9, PFKP, MET, ALPP, SCAMP2, TXN, PDP1, MRPS35, UBAP2, RTN3, LRRC47, EIF5A, PDHB, SEC16A, BCAS2, LAMB3, ARPC1B, SNAP23, TSLIG3B, FAHD1, BACC1, ARL1, BAX, CS, VAMP3, ANXA9, PSMD2, FUS, ATAD3A, RHOG, DSC3, CPSF2, EEF1B2, PDXDC1, RTF1, RNF40, HNRNPA3, PFDN4, ALCAM, SIPA1L3, CLPB, MTDH, IDH2, SPAG9, NAE1, DFFA, MESD, HNRNPH3, POLD2, F11R, SMARCC1, NDUFB10, CD47, CANX, MT-CO2, CPNE1, PRKCSH, DCPS, ALDH7A1, WTAP, CNN2, EBNA1BP2, NDUFA13, MAFF, PRPF40A, DBT, CHCHD3, IRF2BPL, LGMN, LDHA, LUC7L3, ANKFY1, NOP56, RARS2, SYNJ2BP, SH3GLB2, ANLN, EMC2, PRKDC, FH, ADD3, CYC1, P4HA2, CAST, AK4, ALYREF, ZNF638, UNC45A, YWHAQ, RBM14, MYDGF, RCC2, ADAM10, LAMA3, SMC4, SEPTIN10, EXOSC9, AGPS, MAVS, SNX2, OS9, RFC2, MCAM, PSMD6, NUP214, GNAS, TOMM22, DNAJB6, CTPS1, PQBP1, KIAA1671, FUBP3, SRC, OLA1, MRPS27, PSMC1, NSFL1C, CRKL, PRPF31, LAMC1, BCCIP, SNRNP40, RFC4, HADH, PSMD13, MYH14, VPS29, MRRF, PMPCB, MVP, CHD4, DAD1, YWHAH, EZR, RAB10, POLR2H, SHTN1, ANXA7, PSMC4, NDUFS6, GAA, SLC2A1, ERLEC1, PHGDH, SLC7A1, RNPS1, MISP, DDX46, ZNF185, STRN4, HLA-C, NUP93, RGS10, COA4, RPL4, COPZ1, CLCC1, S100A6, MAP7, PGAM5, SLC4A1AP, NAA10, GOLIM4, IARS1, GIGYF2, GMPS, COPS3, UQCC2, TMEM230, RPL18, TMX3, ZNF346, IARS2, GNG12, ACOT1, U2AF1, NAPG, CCDC124, EXOSC4, TMEM214, PSMD12, C1QBP, SOD2, JCHAIN, EWSR1, SRSF4, NUP58, CHCHD2, GCC2, CCDC6, SHMT1, FAM169A, RALY, TSN, NPM1, TXNL1, RAB7A, CELF1, TGM2, DKC1, SYAP1, PLD3, GDI1, CLTC, CD55, PPP1R13L, RPL3, RAD23B, RBM25, ZW10, UBA1, OAT, MYO1B, NOP2, SEC63, PPIB, ERH, PDLIM5, CDC50A, FDXR, ARL6IP4, ILF2, POFUT1, SEPTIN9, CTNNB1, HTATSF1, NUMA1, ALDOA, CHAF1A, GFER, UBE2N, PNP, ACSL3, BASP1, CAND1, VCP, HNRNPA2B1, PPP1R8, PAF1, RPL36AL, DYNC1H1, NADK2, CSE1L, PIGR, SCAF4, NDUFA12, NHSL3, XPNPEP1, HACL2, CBR1, NCEH1, TES, ARFIP1, GTF2F2, BSG, UCHL1, PTPRF, SUN2, NME2, NHERF2, CWC27, CLPX, WASF2, SLC7A5, GLB1, NAMPT, LIN7C, RPL17, NDUFV1, ARF1, RDH11, MFF, NCBP3, NUFIP2, VDAC3, GOLM2, TPR, WDR18, LMNB1, PTBP2, BID, SDF4, OTUB1, NARS1, ZFPL1, ERGIC3, CCAR2, CD81, GRSF1, CDK11A, SIN3A, VDAC1, MMP14, CCT7, ARID1A, PKP3, CCT4, WDR55, AP1G1, CTTN, SCAF1, NUP160, TIMM8A, HEXIM1, NAP1L1, PCM1, CBX3, HMGB1, STX4, TACSTD2, RAB11B, BCAT2, NSL1, PFN1, LASP1, GLS, LAMA5, GLOD4, PLEKHA6, SSRP1, RPS10, ANXA3, TXNDC12, HSPBP1, TBCB, SLC26A2, CLTB, M6PR, MOV10, BAG2, KPNA6, DNAJB1, CAPG, KARS1, GSS, CYB5R3, TMEM209, EFHD2, APEX1, TAF9B, GNB2, FBL, UBXN7, STAU1, H1-10, MCCC1, CTSC, WDR74, PTGES3, UQCRH, GCC1, HSPA5, H2BC13, TRIP6, PML, CD40, SKP1, HINT2, ALDH2, COX20, CPSF6, PMPCA, PROM2, SNRPD1, NUDC, PCNA, ECI2, SRSF9, TACO1, ZNF830, APOL2, CTBP1, PSME1, RAB3GAP2, MAGOH, ATP6AP2, P4HB, COX4I1, LMO7, AIFM1, PSMC5, KPNB1, S100A11, LRRFIP1, CNOT1, COA7, APEH, SCRIB, ASPH, JUN, GANAB, COX5B, ABCD3, RFC5, NUP88, HLA-B, DENR, NSF, PGK1, XRN2, TRIM29, PSMD9, CTSB, GNAI3, RPS14, CEMIP2, PDCD6, RAB5A, SNRPF, ITGAV, RPL8, RPS21, NUP153, FARSA, TP53BP1, PSMD1, MRPL12, LTF, ATP2B4, RAB3B, AMOTL1, ATAD3B, PDIA6, NLN, IK, SCPEP1, DNASE2, PODXL, EPCAM, SAR1A, TAF4, PNPT1, UPK3BL1, ITGA6, SLC25A13, NPTN, COA6, NPEPPS, MED24, PFDN5, MAT2B, KIF5B, RPN1, FKBP3, RPS6, RPA2, MYCBP, NHP2, ANXA8, CISD2, ETF1, SPTAN1, PRRC2A, OGDH, TM9SF3, MIA3, PGLS, IWS1, EIF3G, ACTN4, B2M, LUC7L, RPS2, GRPEL1, RPL23A, PPP1R2, IDH3B, CSTF2, TPM4, ATL2, TARS1, COG7, RBBP7, NUDT21, RBMS1, LSR, ERC1, HUWE1, YWHAZ, H2AZ2, EPRS1, TAP2, DDX21, PRPF19, GGCT, RALA, PSMA6, YBX3, ARPC3, GLUD1, CD2BP2, UQCRFS1, RBM42, EDC4, ABLIM1, CFL1, SF3B3, HSP90AB1, IRS2, HIBCH, TBCA, KLC1, USP10, VAPA, EIF3K, VAPB, ZCCHC8, UCHL5, CTNNBL1, EIF4G1, PHF5A, XRCC1, CPVL, PSMB9, EPS8L2, RPAP3, ZC3H13, MAN1B1, EMC8, HSPA1B, RHOA, PRP4K, CMPK1, NAPA, NDUFA10, NCAPD2, GLA, EMC7, WAPL, MARCKSL1, CTCF, INA, RAD50, ATP5F1C, CSTB, NELFE, CREBBP, HYPK, OGFR, SACK1H, PLS1, NDC80, SRSF1, TIMM50, TWF2, TPX2, DHRS7, TMEM43, MKI67, DCTN1, PEPD, EHD4, PFKL, RBM17, ERLIN2, COPS6, ZC3H14, MTAP, HSPA8, CCDC47, ACO2, PXN, CLPP, RPLP2, ABHD10, MTHFD2, NCLN, COA3, ACOT7, STRN3, ACOT13, GPKOW, SLC25A12, TOR1A, SUCLA2, CAPN1, PURA, ITPR3, TLN1, BCAM, YWHAE, SACM1L, BPNT2, TIAL1, HNRNPAB, ZNRD2, RANGAP1, NUP133, SRSF5, HNRNPUL1, EML4, LRBA, EXOSC7, TERF2IP, PPT1, PPP5C, PCMT1, SLC1A5, SF3B1, MED15, DNAJC11, NCBP1, RPL14, PATJ, DYNLRB1, BCLAF1, CKMT1A, HNRNPC, SGPL1, IGSF8, MAK16, IL6ST, KIAA2013, COL18A1, MED20, GOLGA5, SMARCE1, MTCH2, NDUFS1, PRDX5, DIABLO, HSD17B4, PARP1, CPT2, LETM1, HNRNPA1, OGT, PKP1, CD9, NSDHL, ACLY, NFU1, ATIC, SYMPK, SFXN3, CCDC86, PRPSAP1, TPD52, KGD4, ACAD8, RSF1, MRPL44, RRAS2, IGF2BP2, CD276, PDIA5, MTX2, TST, MBNL1, SDF2, MRPL11, MIX23, PRRC2C, PITPNB, PYGB, PRDX4, EPPK1, VDAC2, PPFIBP1, PDLIM1, POLR1G, INTS3, DLAT, RAB1A, ZFP91, SMARCC2, TUBA1C, VPS35, ADRM1, FASN, SERPINH1, CNPY2, DNAJA2, KPNA2, PICALM, SMNDC1, PLAUR, NPC2, SART3, PGM2, PCBP2, STX7, AMOTL2, THOC6, EXOSC1, TM9SF2, BCKDHA, HNRNPR, SCP2, GALNT6, TMOD3, SMC2, RANBP2, SEPHS1, PTPN1, COL4A2, PRNP, FAF2, RBM27, PFN2, ANXA4, HNRNPH2, EEF1G, CCT2, RANBP1, AKAP8, SUGP1, THOC1, LRPAP1, CDH3, VAT1, DYNLL1, FAM3C, MTA2, CACYBP, GBF1, SPAG7, PHACTR4, SNRPC, SLC25A24, RPS24, PSAT1, FKBP10, EXOC1, ZNF207, CAD, FKBP11, VEZT, COIL, HMGB2, HADHA, NCAPH, HSD17B12, GART, RBM8A, ARPC4, DLD, SRP14, CPSF7, ARSA, DNAJC13, HM13, HSPE1, DHRS7B, EXOSC6, HNRNPM, TIMM10, SH3KBP1, CKAP4, PSMA3, RPS6KA1, GOLGA1, MCM5, AATF, RPLP1, ARL6IP6, DAZAP1, PCBP1, TYMS, HCCS, RPL19, RRP9, COG6, HSPA6, MAT2A, HEXB, MAP1B, RMDN1, SRRM2, STAT3, EIF3I, SUSD2, AMFR, RPL24, AARS1, RACK1, NT5E, SELENOF, TUBB6, CRELD2, SON, MDH2, SUGT1, CLTA, ULBP2, HLA-A, PPP1CA, GFPT1, PDHA1, LUZP1, AHNAK, DDAH2, GLO1, CLMN, GALNT2, UBQLN1, POLR2B, NUP62, LMNB2, TOR1AIP1, HSPH1, PPP6C, AIMP1, GDI2, FKBP15, PYCR1, UBAP2L, NELFCD, SBDS, ATP5MG, RRP1B, AP2A1, SPINT2, SMARCA5, B3GAT3, ZGPAT, CDK5RAP3, MYH9, PIEZO1, ATAD1, YLPM1, MFAP1, TMX1, SEC61B, PSMB6, RRP1, NDUFAF2, MLEC, AKAP8L, RARS1, TCOF1, TUBB, IQGAP1, ADAR, STIM1, CBS, EIF3F, S100A14, IDH1, VTI1A, ADNP, TALDO1, NELFA, PIP4K2C, MTHFD1, ANP32A, FLNC, CNP, RBM47, RPRD2, SEH1L, PHLDB2, NENF, TBL3, OCLN, SLC3A2, HNRNPUL2, PPP1R12A, PYM1, PRPF3, TRIP11, PITRM1, ACAT2, PRDX2, MYO18A, RAB14, BCL2L13, RNH1, EPS15L1, PBDC1, SART1, RTN4, PNN, JPT1, NUTF2, GNAI2, RBM10, EXOSC2, ACAT1, ERMP1, GET3, CHERP, GTF2I, RPS12, HSPA9, UBXN1, ANP32E, PPIG, PRKAR1A, SNRPD3, WDR1, PRRC1, CTSD, MRPL49, PDAP1, EIF3C, AHCTF1, CD2AP, CPSF3, SF3A1, EEA1, SMU1, DNAJA3, DDX27, RPS16, SNRNP27, CHORDC1, NDUFA7, HOOK1, GOT2, MRPS31, COG4, CCT8, HYOU1, LCN1, IKBIP, SCAMP3, DDX39A, LMAN1, TMED9, CEP131, SUPT6H, STXBP3, MRPL19, MGAT1, ACBD5, SEC22B, PSMA2, YBX1, PSIP1, RBBP5, MEAK7, DPF2, ACTR3, GPI, ADGRG6, TP53, CCN1, MGST1, SRSF3, SFXN1, PEX14, SOAT1, ANXA2, PGAM1, CTR9, RAB5B, SSR1, SEC61A1, PSMD7, HMGB3, PSMC6, MANF, ATXN2L, STRAP, SMCHD1, AGRN, MPZL1, STX12, SEPTIN6, GIPC1, MRPL53, PPIL3, EFHD1, UBTF, CSPG4, CHAMP1, UTP14A, UACA, ITGB5, RAB5C, WBP4, CLNS1A, IDH3G, CPOX, ETFA, ELOC, ESD, LTA4H, RPN2, RCOR1, SPTBN1, NOSIP, MRPS23, MYL3, LAMP1, MCM3, G3BP1, STUB1, NSUN2, STAG2, TMED10, CPT1A, EIF3D, GRWD1, MSH2, CHMP2A, RHOC, BOP1, CHMP6, APOO, TMEM33, TAP1, NOP58, ERBB2, LAMB1, RCN1, ILF3, H1-2, GTF3C3, UBXN4, MRPL39, PHAX, HNRNPH1, STRN, SLC12A4, UPF1, ACAD9, CDKN2AIP, PSAP, ERAP1, SUN1, SPINT1, GAPDH, ACSF2, GTF3C4, SLC4A2, DDX47, NACC1, SLC44A1, MRPS22, GFM2, ARPC2, HCFC1, MRPL43, SPECC1, MYL12A, DNAJB11, ESYT2, COPE, KCTD5, WDHD1, EPHX1, PRDX1, RPL9, PTBP1, SOD1, NDUFB9, DDX6, PUF60, MANBA, CADM4, TRIM33, RAD21, WARS1, TOX4, EIF5, FAM50A, HOOK3, TUBB8, LAMTOR5, RBFOX2, KRI1, RAC1, BUB3, RPS20, PDPR, CLIP1, NAGA, SNW1, TMPO, DHRS4, GRHPR, KIF11, SCD, RHOT2, SLMAP, PAFAH1B1, PTBP3, NMI, NOMO3, DNAJA1, PKM, ENO2, PPA2, CHP1, CD44, S100A16, POLR2C, DNAJB12, EIF5B, MRPL4, GRN, SSB, PSME2, ERGIC1, SRSF7, GPD2, RAB6A, EEF1A2, SUB1, CPSF1, DNLZ, ENDOD1, EMC10, FXR1, MMUT, DNM1L, MICOS13, DBN1, RPS13, LRRC59, CTNND1, ABAT, FKBP1A, ISY1, HSP90AA1, POLR1C, UQCRC2, PXDN, TDRKH, S100A8, CTSA, BANF1, ARCN1, MTHFD1L, FUBP1, ETHE1, TKT, TFRC, CALD1, ISCA2, F3, COPB1

Column: FEBS-292-5086-s005.xlsx-Table_Down_KO_0_05-Unnamed_1
Genes (378): ANXA7, CDC37, PSMA1, KIF5B, KPNB1, CD47, CACYBP, PSMD12, PSMB8, ENPP1, NME2, NBN, GDI2, ICAM1, CD55, ARL1, CCT2, GFER, CCT4, CAPNS1, AGFG1, YWHAQ, NAA10, SCAF1, PLS1, EHD4, MRPS28, TIMM44, PLS3, BID, RANBP1, MCM5, SH3GLB2, BAG3, L1CAM, PUF60, SLC25A11, PRKAR1A, MSH2, MYH9, HCFC1, WASHC2A, PPP4C, ANXA4, PDCD6, CSTB, HSPA6, WASF2, PSMD2, MAPRE1, TUBB4B, NCAPG, STAG2, PPP1R10, ECH1, UBE2N, LPP, PRSS8, NPEPPS, MMP14, TLN1, SMARCC2, PCM1, SAR1A, VPS35, PSMA3, NUCB1, TBCB, PRRC1, CLIC1, HSP90AB1, NADK2, COXFA4L3, LMO7, AFDN, STRAP, ISYNA1, CCS, ATP6V1A, CADM4, GLB1, CCT5, PSMA7, NMI, KIF11, EEF1A2, FKBP3, PDCD6IP, DYNLL1, SLC2A3, SNRPF, CYRIB, BAX, ACADS, UBXN1, PRPF3, TMEM123, PSMD5, DIAPH1, TNPO1, RNPEP, BAG6, DDX19A, RAB11FIP5, COPS6, SACK1B, PXN, MCM6, ALPP, PGRMC1, PLIN3, PKM, TUBA1A, PLXNB2, ACOX1, HOOK1, SLC25A5, PSMB1, HDLBP, CEMIP2, FLNA, CLMN, FUT1, SUN2, COPZ1, KDM1A, S100A6, CEP43, PRDX3, HYPK, BCL2L13, SEPHS1, AP1G1, FAM169A, PDLIM2, AMOT, DBNL, CLINT1, STAU1, GRHPR, SEPTIN9, PCBP1, TCP1, PIGK, DTYMK, CLIP1, STK3, TARS1, PIGS, CLNS1A, TUBB8, STMN1, EEA1, GLO1, ANAPC1, CLIC4, YWHAH, CCT3, BCAM, ARCN1, PGK1, ANXA8, HPRT1, UBXN7, TALDO1, RAE1, TMEM209, UBAP2, CD40, ANXA1, CBR1, MCM4, AHNAK2, CPD, KPNA4, CPNE1, WAPL, MYL9, EEF2, DYNC1LI1, CAP1, YWHAZ, KLC1, PRDX1, CCDC6, ST13, DPF2, NAPG, TKT, CLTA, AIFM1, EIF3I, MCM3, CCT7, GSTP1, PDLIM5, HSPA2, MAN2B1, PSMD13, EIF3F, ZC3H4, FSTL1, GLOD4, ADGRE5, HEXB, STAT3, CCT6A, YWHAB, UBQLN1, SMC4, SNX2, RAD23B, MAT2A, THEM6, CD2AP, COPB1, SNX1, SRSF2, FASN, ATP6V1G1, PNP, NAP1L1, ZNF185, CTSD, CHMP4B, HSPB1, RAB5B, CAST, PIH1D1, GSR, EPS15L1, IWS1, PHGDH, EIF3E, UQCRFS1, EHD1, EMC8, YWHAE, ARFGEF2, PPP4R2, TES, TRIOBP, VAMP7, PPP1R2, NUP210, HTATSF1, TUBB, CLCC1, NAGA, IVD, EIF3G, BCAT2, CLTC, G6PD, VCP, GLA, COPB2, TMED4, MYH14, FUCA1, UCHL5, DCTN1, POFUT1, NUP58, SCRIB, ERBB2, SPAG9, BLVRB, CSE1L, GFM2, COL17A1, HSPA1B, SNRPA, COPG1, SMC2, PURA, MDH1, CUTA, RPSA, THOC7, SEPTIN6, TRIM33, CRK, EHBP1L1, PDXK, EFHD1, HFE, PSMD9, COPE, NUP62, SEPTIN2, SOD2, PGAM1, ENO2, XPO1, EDC4, USP10, DYNC1I2, IL6ST, TMED2, ARSA, PDXDC1, RANBP2, CTCF, DDB1, SHTN1, MAD1L1, MCM2, RPL19, ARL6IP6, PPP6C, LASP1, PPP6R3, ASAH1, TFG, NCAPH, RPL38, PLD3, EIF5, SEPTIN11, RPAP3, RTRAF, EPPK1, USP5, POLR2H, USP14, NEU1, PLEKHA6, LRBA, GSS, TM9SF4, USO1, NHSL3, ACTN4, GAPDH, CDK1, PAK2, EIF3K, CBS, AMOTL2, PPP2R1A, PSME2, PDLIM1, PYGL, PPP5C, ZFP91, NUP133, PSMD4, VCL, SMC3, ANKFY1, ADK, TXNDC17, AHCY, STS, TP53BP1, CCT8, ALDOA, PSMD7, SEPTIN7, FAM114A1, HDAC1, ARFIP1, PRDX6, PSMC6, PSAP, GART, ANXA11, DCTN2, LIG1, YWHAG, TUBA1C, TXNRD2, AIP, SULT1A4, MCM7, PSME1, CKMT1A

Column: FEBS-292-5086-s002.xlsx-Table_UP_KO_0_05-Unnamed_1
Genes (163): NOP2, MIX23, EGFR, HSPA5, H2BC13, ZNF326, EMC7, CHP1, SACK1H, CCN1, DYNLL2, KGD4, CXADR, SNU13, VDAC1, ATP5PF, MRPL14, CEBPB, IGSF8, NONO, RBM10, LAD1, RRS1, SMARCA5, S100A16, RBMX, EPHA2, RBM15, GLS, CD44, SNRPA1, EXOSC1, SNRPG, PPIB, RPS27A, SELENOF, P4HA2, UPK1B, MRPL11, DBN1, RPS20, ETHE1, SSBP1, SYNE3, MRPL12, TFAM, MYO1B, SCAMP1, TOMM22, ANLN, ITGB1, DLST, ENDOD1, CHCHD3, FDFT1, PHF5A, F3, ACAA2, TIMM50, KRT18, GORASP2, DNAJB11, HSPD1, PODXL, MKI67, HYOU1, EBNA1BP2, FUT1, ERP44, COL4A2, TACSTD2, ZDHHC5, GRSF1, SLC38A2, LAMB3, RTN4, MISP, LAMA3, CAVIN3, PHB1, HMOX2, RBM39, VAPB, MTHFD2, ECE1, HSPA9, PVR, CALD1, ADPGK, SYMPK, MRPL53, HNRNPC, H4C1, INA, GRPEL1, RBM8A, ERLEC1, LSR, CKAP4, HP1BP3, HNRNPH1, TBL3, RPL12, NCOA5, SEC63, PGRMC2, CTSC, LMAN2, WDR18, H2BC21, CDH3, SYNCRIP, MANF, BOP1, CANX, SCP2, RPS14, LRRC59, ITGB6, SRPRB, CLPX, PLAUR, CRELD2, CDC5L, ATAD3B, RAB5C, ITGA2, LETM1, PNN, MRPL49, CDCP1, TACO1, EPB41L2, PRDX4, ATP5MG, SOAT1, KTN1, RBM14, C1QBP, WDR12, SRSF9, ALG5, MELTF, FBL, ACTG1, BCCIP, LAMC2, NT5E, MESD, ITPRID2, RPS10, OCLN, ZFPL1, DDX21, DDRGK1, PTGFRN, GPATCH4, EXOSC8, AXL, LAMC1, JUN, H1-2, STX12

Column: FEBS-292-5086-s004.xlsx-DAVID_UP_KW_BIOLOGICAL_PROCESS-Unnamed_1
Genes (34): CLTC, ANAPC1, MISP, DYNC1LI1, CDC37, SEPTIN6, NCAPG, SMC3, MAPRE1, CD2AP, SEPTIN2, CDK1, SEPTIN7, ANLN, MCM5, ANXA11, RAE1, DCTN1, WAPL, CLTA, LIG1, NCAPH, SMC2, SEPTIN11, SMC4, MAD1L1, CDC5L, PDCD6IP, STAG2, KIF11, ATAD3B, TRIOBP, SEPTIN9, EPB41L2

Column: FEBS-292-5086-s004.xlsx-DAVID_UP_KW_BIOLOGICAL_PROCESS-Unnamed_2
Genes (28): NONO, SNRPF, SCAF1, SRSF9, SRSF2, SNU13, RBM10, PUF60, SNRPA1, STRAP, RBMX, RBM39, SNRPA, THOC7, IWS1, ZNF326, PPP4R2, SNRPG, C1QBP, HNRNPC, PNN, CDC5L, HNRNPH1, PRPF3, PHF5A, RBM8A, SYNCRIP, CLNS1A

Column: FEBS-292-5086-s004.xlsx-DAVID_UP_KW_BIOLOGICAL_PROCESS-Unnamed_3
Genes (44): COPB1, RAB11FIP5, ARFGEF2, CHMP4B, TIMM44, USO1, PDCD6IP, SNX2, WASHC2A, COPZ1, TMED2, STX12, NUP133, ARCN1, SEC63, VAMP7, COPB2, KPNB1, SNX1, VPS35, COPE, CHP1, ACTN4, XPO1, TNPO1, NUP58, RANBP2, SCAMP1, AP1G1, TMED4, NUP62, SAR1A, TOMM22, CSE1L, HOOK1, COPG1, NUP210, KPNA4, EHD1, LMAN2, NAPG, RAB5C, RAB5B, TIMM50

Column: FEBS-292-5086-s004.xlsx-DAVID_UP_KW_BIOLOGICAL_PROCESS-Unnamed_4
Genes (45): CDK1, KRT18, MISP, SEPTIN11, SEPTIN7, ATAD3B, ANXA11, WAPL, BCCIP, MCM7, LIG1, MCM6, CLTC, STAG2, DCTN1, KIF11, TRIOBP, CDC37, CLTA, CDC5L, NCAPG, SMC2, MCM4, EPB41L2, MKI67, ANAPC1, SEPTIN9, SEPTIN6, MCM3, SEPTIN2, DYNC1LI1, SMC4, MAPRE1, MCM5, ANLN, MAD1L1, CD2AP, PDCD6IP, HCFC1, SMC3, PPP6C, MCM2, NCAPH, NBN, RAE1

Column: FEBS-292-5086-s004.xlsx-DAVID_UP_KW_BIOLOGICAL_PROCESS-Unnamed_5
Genes (30): CDC5L, HNRNPH1, PHF5A, ZNF326, SYMPK, IWS1, SRSF2, RBM39, NONO, THOC7, HNRNPC, RBM10, C1QBP, CLNS1A, SCAF1, RBM8A, SRSF9, STRAP, SNRPA1, SYNCRIP, PPP4R2, SNRPF, SNRPG, SNRPA, GRSF1, SNU13, PUF60, RBMX, PRPF3, PNN

Column: FEBS-292-5086-s004.xlsx-DAVID_UP_KW_BIOLOGICAL_PROCESS-Unnamed_6
Genes (24): CLTC, NCAPG, MAPRE1, WAPL, SMC4, SEPTIN2, NCAPH, DCTN1, KIF11, SMC3, SEPTIN7, CD2AP, MISP, CDK1, SMC2, EPB41L2, TRIOBP, CLTA, RAE1, ANAPC1, MAD1L1, STAG2, DYNC1LI1, ANLN

Column: FEBS-292-5086-s004.xlsx-DAVID_UP_KW_BIOLOGICAL_PROCESS-Unnamed_7
Genes (8): ADPGK, GAPDH, ENO2, PKM, PGAM1, HOOK1, PGK1, ALDOA

Column: FEBS-292-5086-s004.xlsx-DAVID_UP_KW_BIOLOGICAL_PROCESS-Unnamed_8
Genes (12): SAR1A, COPB1, COPZ1, ARCN1, USO1, COPG1, COPE, TMED2, NAPG, TFG, COPB2, ZFPL1

Column: FEBS-292-5086-s004.xlsx-DAVID_UP_KW_BIOLOGICAL_PROCESS-Unnamed_9
Genes (10): HSPD1, HSPA6, ERP44, HSPA1B, HSPB1, HYOU1, HSPA2, HSPA9, MANF, HSP90AB1

Column: FEBS-292-5086-s004.xlsx-DAVID_UP_KW_BIOLOGICAL_PROCESS-Unnamed_10
Genes (27): CD44, ITGB1, CADM4, SYMPK, BCAM, LAMB3, L1CAM, PXN, ADGRE5, LAMA3, CD47, VCL, LAMC1, ICAM1, KLC1, CXADR, CDH3, AFDN, ITGB6, MYH9, EPHA2, PODXL, PVR, CCN1, ITGA2, LAMC2, LPP

Column: FEBS-292-5086-s004.xlsx-DAVID_UP_KW_BIOLOGICAL_PROCESS-Unnamed_13
Genes (10): NUP62, RBM8A, XPO1, THOC7, NUP210, AGFG1, NUP133, NUP58, RANBP2, IWS1

Column: FEBS-292-5086-s004.xlsx-DAVID_UP_KW_BIOLOGICAL_PROCESS-Unnamed_14
Genes (8): NUP133, TOMM22, TIMM44, NUP62, NUP58, NUP210, RANBP2, TIMM50

Column: FEBS-292-5086-s004.xlsx-DAVID_UP_KW_BIOLOGICAL_PROCESS-Unnamed_15
Genes (8): MCM5, MCM4, MCM3, SSBP1, MCM7, MCM2, MCM6, LIG1

Column: FEBS-292-5086-s004.xlsx-DAVID_UP_KW_BIOLOGICAL_PROCESS-Unnamed_16
Genes (8): NOP2, BOP1, WDR18, FBL, WDR12, DDX21, EXOSC1, EXOSC8

Column: FEBS-292-5086-s004.xlsx-DAVID_UP_KW_BIOLOGICAL_PROCESS-Unnamed_17
Genes (70): DBNL, SAR1A, RAB5C, CSE1L, VCP, STX12, CHMP4B, DYNLL2, SNX1, RAB5B, DYNLL1, LASP1, USO1, PDCD6IP, COPB2, CHP1, UQCRFS1, HDLBP, COPE, XPO1, SLC25A11, KPNA4, NUP133, ATP6V1G1, IWS1, ATP6V1A, LMAN2, THOC7, NUP62, TIMM50, BAG6, SLC38A2, NUP210, TFG, COPB1, TMED2, RAE1, WASHC2A, TOMM22, VPS35, SCAMP1, SLC25A5, COPZ1, TNPO1, EPB41L2, CLIC4, VDAC1, DCTN1, DYNC1I2, CLCC1, SCP2, SNX2, KPNB1, CLIP1, TMED4, SLC2A3, PLIN3, VAMP7, NUP58, DYNC1LI1, ATP5MG, ZDHHC5, SEC63, AGFG1, AP1G1, NAPG, CLIC1, ZFPL1, ACTN4, RBM8A

Column: FEBS-292-5086-s004.xlsx-DAVID_UP_KW_BIOLOGICAL_PROCESS-Unnamed_18
Genes (10): GFM2, TARS1, EIF3K, EIF3F, EEF1A2, EIF3E, EIF3I, EIF3G, EEF2, EIF5
